Paper: PMC5930504
Gene lists read by software from the paper's tables and supplementary files (Rummagene). Names were converted to human gene symbols, whatever the organism studied; row order is not kept.

Column: 40164_2018_Article_102.nxml--Gene
Caption: evaluate the proposed direct targets. We included the 7 direct targets reported in PrCa (MMP**2**)  Association between the expression of miR-130b/301b and putative direct target genes in TCGA-PRADrPPARGC1ATP63 aNDRG2 bSLC8A1 cPARVA cSMAD4ZBTB4ITGB1STAT3ZEB1FMR1CSF1PTENMMP2bPPARGPDGFRAUVRAGRUNX3ARbDEDD2bDICER1TP53INP1LMNB1 bCCNA2
Genes (13): MMP2 CSF1 DEDD2 STAT3 RUNX3 UVRAG PTEN PPARG AR FMR1 PDGFRA DICER1 ZEB1

Column: 40164_2018_102_MOESM6_ESM.xlsx-Supplementary_Table_1-Gene_ID
Caption: 7 direct targets reported in PrCa (MMP2, DEDD2, NDRG2, AR, LMNB1, PARVA, SLC8A1) and 1**6**  Additional file 6: Table S1. Correlation between the expression of validated miRNA-mRNA target gene pairs in TCGA-PRAD. For each gene target the role in PrCa, reference indicated as PMID, correlation r and p value are shown. No qualifier- miR-130b directed targets with strong experimental evidence assigned by TarBase. a- miR-301b direct targets with strong experimental evidence assigned by TarBase. †-Direct Targets with experimental validation in PrCa which are not identified by TarBase. *-Direct Targets predicted in PrCa which are not identified by TarBase
Genes (11): CCND2 TPM1 CDKN1B PDCD4 PTEN RECK FOXF2 MTSS1 EZH2 FOXO1 AR
